Paper: PMC3789846
Source: Rummagene, which extracts columns of genes from supplementary tables. Genes are given as human symbols even where the study used another organism, and not in the table's order.

Column: v1.xml-Table_5-Upstream_regulator
Genes (7): ATF4, HSF1, IL5, MYC, NFE2L2, TGFB1, XBP1
